Paper: PMC11436862 (part 1 of 2)
Gene lists read by software from the paper's tables and supplementary files (Rummagene). Names were converted to human gene symbols, whatever the organism studied; row order is not kept.

Column: 41598_2024_73361_MOESM5_ESM.xlsx-Sheet_1-Unnamed_1
Genes (1289): ARHGAP11B, GRID1, KCNJ18, IL12B, PECAM1, NECTIN1, MRGPRD, HCAR3, TRIM72, SPOUT1, NPAS3, REEP4, CIB3, TSBP1, EFEMP2, DNAAF6, PCDH20, BRCA1, FBLN5, EPDR1, RDH12, ZNF418, BOC, ITGB3, TCHH, BOLA2-SMG1P6, RAB19, FAM217A, CDKN2B, LGALS9C, ZNF727, PCDHB7, GRAPL, ANXA8L1, GPR19, OR13A1, NR2F1, CDC7, TMEM63C, CCIN, SMCP, FERMT1, ABCC8, ESRP2, GUCY2D, ZFP2, CLDN24, PCLO, GPR39, ICAM5, VSX1, SPINT2, SYPL2, MAP3K9, GPR37L1, GLT8D2, FMOD, ANKRD18A, CCDC181, TIMELESS, NHERF1, KHDC1L, FAM171B, FAM222A, GAL3ST3, ANKLE1, SLC8A1, ARHGEF15, SHANK2, PSD4, S100A14, TNS2, CSH2, CATSPERH, HSPA12B, CCDC177, TAF7L, C7orf57, ATP6V1G2, LAMB3, ANKRD2, PLEK2, HTR7, UNC93A, EDA2R, OR1J1, NPAS1, PRSS21, PTH2, RAB38, CGN, GRB7, IL36A, WDR49, H4C14, SSC4D, ZNF536, DBX1, CDH1, THPO, CAPN14, C4BPA, NYAP1, CD80, DHH, CHRNB3, ZNF80, CNKSR1, HEPH, CPQ, ARTN, MX2, TGM6, AKR1C8, FAM162B, ZDHHC15, SYT12, H1-6, GDPD4, DEFB4B, NKX2-4, CERS3, KCNA7, AKR1C2, WFIKKN2, TCEAL5, CIP2A, HYAL4, ZNF853, ESRP1, CLDN34, CBS, LCE3D, DENND2A, MSTN, MEOX1, CYP2F1, PLPP7, AGRP, APOBEC3A, H3C14, IL32, H1-2, KNTC1, RHOJ, WNT10A, HTR4, PEBP4, SACK1B, ANXA10, FMN2, MARVELD2, SPMIP2, SERP2, GSPT2, GZMB, FAT2, PIANP, C11orf87, PACRG, CGB7, SLC6A11, CCDC190, ZNF483, TDRD9, GJB3, TAMALIN, IL21, RAB3C, FABP3, SEC14L3, LHFPL6, KDF1, TUBA4A, FAM25A, FCRL1, MRGPRE, CHAF1A, TRPV3, SOX1, ESAM, FASLG, PEAR1, CDHR5, PIRT, GNG11, ZNF626, NRIP2, UMODL1, PMP22, ABCA7, SPO11, ADAM29, ZNF98, TMEM88, CCNE2, DEPP1, SLC12A8, LORICRIN, TYMS, ATRNL1, TSPYL5, PNPLA1, ART5, EHF, MYB, CIDEC, ZAN, ACSS3, RNF225, KRT1, CAMK2B, DSP, PLA2G4B, NRXN3, CYP4F22, SHISA7, RDH16, NAALADL1, VNN1, HOXB1, ADGB, EDARADD, CD207, SLC18A1, BICDL2, CLRN1, NPIPA7, FNDC10, TUBA1A, CLMB, RAB3IL1, GALNT5, TLCD1, FBXL7, CDH7, PTPRD, CTAGE4, OR10A3, POU2AF2, AGBL1, SLC12A5, KCNK13, KLK13, SLC5A7, GALNT13, ADGRF5, DBNDD1, BCL2L2-PABPN1, KCNN3, GPR21, KRTAP5-7, C3orf52, PCDHGA12, TRIM7, SLC2A1, CLDN5, MYADM, MAP3K21, MYO19, CCNI2, STAG3, PKIG, TEK, ELOA2, PGBDF, MROH9, RNF180, PNLDC1, SOWAHB, PAK6, TNFRSF25, MYH14, TSPAN10, ZNF541, WFDC5, FCGBP, C1GALT1C1L, LRP8, C6orf58, GREB1, ABCB1, C11orf86, MAPK13, SUSD4, PALM, LGALS4, BTG4, GJB7, ESPN, APOC2, KRTCAP3, ITPR3, IL36R, FEV, ITGA9, PCDHB6, IRX2, ADGRG5, MYOZ3, LRRC8E, NEFH, NCAN, COLEC12, CCNP, EBF1, CCDC89, AGTR2, DUOXA1, CDC42BPG, PAH, KCNJ8, SERPINF1, CELSR1, TMEM190, TCP11, GLT1D1, ITGB6, C6orf118, HELLS, PROM2, TCEAL1, LAMC2, WDHD1, KCNAB1, PCDH18, GKN1, RASSF8, KANK3, LMTK3, BCL6B, OLFML3, CDHR2, KDR, BARX2, GBP6, GSDMB, CSTA, DHRS9, SLC26A9, KLF5, CLEC2A, NOS3, EPHX3, STYK1, CUZD1, C1QTNF8, C10orf67, BPI, ETV7, RPS6KA6, NIPAL4, ZBP1, CARD14, CNIH2, LCE1E, OLFM3, LPAR3, ALOX15, IFNL2, BBOX1, LIPH, PPP1R17, CEACAM16, C6orf132, ALOX12B, PLEKHN1, SELENOM, MRLN, GPR15, GEN1, GLYATL1, SOX30, FKBP6, MAB21L1, BNIPL, PLD5, NPR1, HTR1E, UCMA, MYH15, CCDC178, IL23A, EPGN, FRZB, KSR2, CLEC6A, IFI30, PLPPR5, GADD45G, DCLK1, ZNF660, SLC10A6, HTR3E, VRTN, RGS7, SEC14L6, CADM3, CDO1, HK2, NR2F2, EPHA1, EGFL7, HS3ST6, ITLN2, HOOK1, DLK2, STARD8, PDGFD, SLC35F4, ADRB1, SALL3, ITGA2, ISLR, LAMA4, HRK, KLHL13, BTNL2, HEATR9, ADGRF1, CD93, RMI2, IHO1, GASK1B, POU3F4, PRPH2, NEUROD1, PNMA8C, ACP3, TAGLN3, ZFR2, NRG4, CFHR1, RHBDL1, CTAGE9, MT1M, TP63, ZNF365, SGCE, NDP, FLT4, ITIH3, KLHL10, MYH6, FOXN1, GRAMD2A, GPR26, CARMIL3, ZNF578, SLAMF9, KRT80, TRIM40, SLC47A2, EFNB3, CCDC60, CA5A, C8orf74, DHCR24, RASSF10, FNDC5, PTPRZ1, LRCH2, IRF5, RUNDC3B, FANCD2OS, TCEAL4, SYCP2, CFAP144, CKM, CYP2S1, LIPM, CYP2A7, LRATD1, TACSTD2, YBX2, CYP2J2, YPEL4, DAAM2, TIFAB, SDC2, CHAD, RIPK4, DCX, EVPLL, SYNGR3, LYPD2, HFM1, CASP5, SCD, IRX1, MALRD1, ATP1A3, RAET1E, DRD5, PRODH, ZNF648, ANXA8, SNAP91, CDCP1, PDGFRA, CCDC18, CHRD, PRRG4, MYPN, MGAM2, FETUB, ZNF683, CD70, TMEM47, PLPPR1, SLC27A2, UGT2A1, IGFBPL1, MAP7, POM121L2, LTA, GRHL2, SAXO1, FKBP7, STATH, HPDL, HPN, UGT1A7, IL1RN, SIRPD, DIPK1C, FEN1, ACR, SLC45A1, ALDOA, RCVRN, FRMPD2, GDF7, AMPH, IL9R, MOCOS, SLC17A8, TMEM270, CIMIP2C, TP53AIP1, HAPLN2, WWC1, ERVFRD-1, EXD1, MMRN2, CD34, INAVA, DPF1, MEI1, SLC44A5, ADRA2A, PPP1R13L, SPATA46, NUP62CL, WDR87, NLRP5, APOC1, LYLDT1, POLE2, SMCO2, OR1Q1, PPP1R14C, WNT7B, PCDHA13, GDPD2, DLEU7, H4C12, MEGF10, WDR76, EGR4, C1orf74, GAS2L2, CD200R1L, C1orf116, ATAD2, PKD2, RAPSN, ZNF582, GNG3, RAMP3, BEX1, ZNF488, C4orf51, RBPMS, CLDN7, CABCOCO1, VWF, LPAR4, NOTO, RAB5IF, SPON1, ELF3, IL21R, LUM, ACVRL1, PCP2, HR, FLG2, GATA3, HGF, OPTC, HTR2B, PCDHGB4, MLNR, NWD1, NCR2, PLA2G7, SAMD9, LYPD5, ALKAL2, IGF1, TMEM204, OR1J4, ITPKA, RADIL, PCDHB15, CDRT15, A3GALT2, CRYBG1, NAALAD2, TWIST2, CENPN, KRT40, IQCM, CYP46A1, SCGN, ZP2, ZNF677, NFATC4, DSG2, LRRC4B, TTC24, NOSTRIN, OAS3, BOLL, TMEM40, SIRPG, GALNT14, SULT1A2, TRPV4, CFAP73, RFX4, ZNF135, UTS2, CHMP4C, ALOXE3, SEMA3G, GPA33, CAMK2N2, CYP4F11, ACOD1, NCAPG2, A2M, SLC52A1, GPR68, TNNI3K, F2RL1, ANO4, AR, HEPACAM2, LY6G6C, PRSS27, XKRX, ST6GALNAC2, KPNA7, IL23R, TONSL, EMILIN3, LENEP, PCDHGB7, FREM1, DRD1, TNFSF9, PAX5, DNAH3, SLC1A3, RAB27B, GABRA5, FOXP3, TIE1, CPN2, LGALS9B, CPT1B, DSC2, TSPAN7, CNTNAP2, RTL5, USHBP1, ZC3H12B, PLEKHH1, ZSCAN10, FAM86B2, LYPD4, PTTG2, IL1A, PSG2, CYSRT1, C3orf18, SAG, KERA, MAL2, CSTB, IGSF3, ACBD7, SOWAHA, CDHR1, SHOC1, RAB11FIP1, EVPL, MAP6, CALHM2, RHBDL2, GBP5, HRC, KLF15, C10orf90, OSBPL3, SERPINB12, TDO2, RASGRP2, SLC6A17, TTC9, CYP27B1, RBM46, JMJD7, NUAK2, NPY4R, SLURP2, LINGO4, DMRTC1B, SULT1C4, BCL2L10, COX6B2, PDE1B, TRPM3, GABRP, CACNA1B, PKNOX2, FCAMR, BAIAP2L1, ARMCX1, OSR1, SLC26A5, ADAMTSL1, CNTNAP3C, MCM4, CTAGE15, FAM110A, PPP1R1C, ENPP1, SMIM10, KRT82, RNF222, CALHM6, PCDHGA5, GYPC, JAZF1, B3GNT5, UGT8, ASIC2, HHLA2, NOVA2, EPB41L4B, PRR16, TMEM184A, KRT4, S1PR1, TNNI2, CBLN2, CAMSAP3, SLC16A8, KLF1, MYO5B, LAMP3, HEYL, RARRES2, PFN3, F13B, C2CD4D, PPDPFL, CTAGE8, ADAMTS19, CYP4F3, COL6A2, TBC1D1, WFDC1, CD79B, ABCC11, PCDHGB6, TM4SF5, FHDC1, STK32B, NANOG, TGFA, PLA2G4E, TACR1, PPP1R27, EPN3, STK31, CHRNB4, SYT9, GCSAM, FBXL16, SLC13A5, GDAP1L1, CAGE1, FGD5, TNNT2, BMAL2, SMIM18, SFTPA1, DNA2, ARHGAP8, C20orf203, A2ML1, GOLGA6L6, SPMIP3, KIAA1755, BRCA2, KCNJ2, SLC9C1, TYMP, CYP4Z1, MXRA8, VCX3B, ZSCAN18, DNAH5, NRXN2, ERBB3, PRLR, AADAC, SOX9, PARPBP, IL12RB2, TESMIN, TSGA10IP, MSGN1, GARIN5B, MARVELD3, CELF4, CHRNA9, PABPC1L, SYT6, HIC1, DDIAS, BHLHA9, PRSS35, GJA4, KBTBD12, MEIOSIN, IL17B, OCLN, TREM2, STX19, TCEAL3, TMPRSS11B, SYTL1, GASK1A, PSAT1, R3HDML, RBFOX1, PRR15L, ZFP57, LYPD8, RTP3, PLA2G2D, PLEKHG6, NEBL, ZPBP2, RUFY4, CIMAP2, GNA15, CNTN4, CLC, SH2D6, PLAAT5, CABP1, ADCY4, HMGA1, TNFSF10, FAM110B, HAS3, NACAD, NOD2, PAQR4, FBXW12, TSACC, SNX31, POU3F1, DUOX1, IL1RAPL2, CA10, GPR146, PKD2L1, CLDN8, AIM2, SAMD10, IL22RA1, CXCL9, NKPD1, GSN, TRIM67, ATP8B2, CRNN, KRTAP29-1, SOD3, TMEM200A, CD1A, GPR52, TIMP2, DRAXIN, SMIM36, MYRIP, ZNF471, CTSK, LPAR5, TMPRSS7, CLIC3, CCDC184, DDN, NPSR1, COX6A2, DLC1, HOXA1, CELA1, SNED1, ADGRA2, CELSR2, LCE3E, ANGPT4, TJP2, PLK4, GPR85, SULT1A3, SYK, FAM25C, RYR1, ENPP2, SH2D3A, MAJIN, PCDHB4, HSPA4L, DPEP2NB, SLCO1B3-SLCO1B7, SCARA3, SERPINB4, ZNF296, C9, HMSD, HAP1, FRMD5, SIX6, RAD54B, TRPV6, IL40, CYS1, MREG, KCNK10, LTB4R2, CSF2, C1QTNF12, MUSTN1, PLAC1, CCDC166, PKP3, SYT11, CCM2L, AGAP5, MATN2, CALCRL, DSCAML1, GPR22, GAD2, AIFM3, LCE2C, CCDC194, BRME1, LAIR2, NPR2, PRTG, FAT4, RASA4B, ATAD5, ENOX1, STON2, RAX2, MXRA7, C16orf90, SH3GL2, MUC22, KRT32, PLA2G2F, FADS6, TAFA5, BCL11B, KRT7, CATSPER4, TRPV5, SYCP1, MEIOB, TULP2, CHRNG, OR10AD1, TXNDC8, ALX4, COXFA4L3, HLA-DQB2, CA11, RAD51AP2, FANCB, MROH6, SACK1F, LRRC32, SPSB4, MUC3A, WDR17, PAPOLB, ANKRD30B, RNF212, PCNA, NIPAL1, SVOPL, FFAR4, SLC22A25, DYDC1, ARHGEF16, OR1N2, IL24, TMEM238, LCE3A, IFNG, KLHL35, DCHS1, KRT19, PMAIP1, MOXD1, PHF21B, C4orf17, TIMP4, RAB25, TRHDE, KCNC3, ROPN1B, BNC1, LTB4R, CAPN8, TMEM79, BCL11A, TBX6, FANCD2, DRC1, PCDHB5, SSC5D, RASEF, PLCH2, ZNF521, PAQR9, PLAU, SH3RF2, FGF11, HSD17B14, ABCA13, P2RY2, IL26, FANCI, ENPP7, USP18, PCDHA3, H2BC5, ABCB11, APBB1, PKLR, KIR2DL4, EDN2, PRICKLE2, GRHL1, FAM13C, PRB3, ENAM, IL17RD, GLIPR1L2, ST6GALNAC3, THSD7A, HCAR2, NPY1R, SLC22A16, SHCBP1L, TEX101, CLEC14A, TM4SF18, STK33, ZC4H2, KCTD16, OVOL2, BLNK, MYO3A, CHI3L1, PRL, ROBO4, RGPD1, CAPNS2, SLC51B, OVOL3, ANO9, CYYR1, RAPGEFL1, DAPL1, PRSS16, S1PR5, KIF24, ZNF423, ZNF367, DACT1, NHLH2, CPB2, CLDN4, DEPDC7, IFNE, IGSF9, MITF, MAPK10, TMEM240, MKRN2OS, TINCR, SLC37A2, CST8, SERPINB10, CSRP3, IKZF2, SERPIND1, SERPINA9, OAS2, RAET1G, NPBWR1, NT5DC4, MEIS2, ADGRF4, FXYD3, NPL, CCNF, SGO2, AIPL1, SLC6A12, MYCL, LRRC14B, TSTD1, AQP3, HLA-DQA2, SPAG17, IRF6, KRT39, ADAMTS9, ZNF385A, OR3A2, LYPD3, DEFB131B, GNAT1, G6PC1, XKR7, DHDH, MB, SLFN13, KRT86, NTF4, TBXT, ARL14EPL, SMC4, TMEM158, SCN4A, NLRP10, SYN2, CLEC7A, EBLN1, IQANK1, NYX, HIPK4, NFILZ, GRIK5, MAGEL2, LDHC, PCP4L1, TMEM119, SEPTIN12, BMX, DHFR, FOXQ1, PGLYRP4, AKR7A3, POU2F3, NPY4R2, PCDH11X, ISLR2, TTC22, CYP4F2, SLC5A8, MUCL3, WNT8B, CCK, ATP13A5, FGF13, PDE11A, COL6A3, CYTL1, SOAT2, ANKUB1, SLC5A4, MAD2L1, CLEC1A, ANKRD18B, POF1B, MT1A, GSC2, CKAP2, AGXT, IFNLR1, GAS2L3, APOBEC4, INSL3, TEX13B, RBBP8NL, BORA, ADGRL4, WDR72, KRTAP3-2, MCM2, UPK3B, CR1L, RPS4Y1, PIWIL1, CTTNBP2, GOLGA6L22, PERP, DNAH11, DCSTAMP, XIRP1, ADAM12, CENPO, CFAP20DC, KIAA0319, MYL3, LIN7A, IL20RB, LRRTM3, KLRC4-KLRK1, PLPP3, DMRTB1, DSC3, HSPB2, VSNL1, CLU, TUNAR, SPATA32, TRIM29, OAS1, PAX7, PRDM12, TNR, PTGER2, IFNA1, RACGAP1, BAG2, KLRF2, UGT2B28, TAF11L11, GPRIN2, GPR25, SCO2, SYNGR4, RASA4, PAPPA2, RGN, MAGEE2, TRAPPC3L, SACK1G, BICDL1, THEM5, TMEM154, SLC34A1, OR10H1, TMEM45B, FGFR3, ANGPTL2, SELENOV, SACK1H, MAST1, KCNB2, PTPN5, RAMP2, IZUMO1R

Column: 41598_2024_73361_MOESM5_ESM.xlsx-Sheet_1-Unnamed_2
Genes (113): KLHL14, RASAL1, KCNJ1, FOXB2, CES5A, PNMT, LCN8, NDRG4, OR5B2, THRSP, HOXB5, UNC5A, OR51G2, KRT73, DEFB125, CRTAC1, MARCHF11, LPL, TEX13D, KRTAP4-3, SERPINA5, SPINK13, MCF2, CDX4, UGT2B7, OR51L1, TDRD1, SLC16A12, GRXCR1, PIK3C2G, SEMG1, WFDC8, PTGS2, SPINK2, SLC46A2, POTEC, OR51A4, MUC6, DYTN, KRTAP20-4, EDDM3B, UGT1A3, DEFB129, SLIT1, SPINT3, IAPP, SLC2A9, NLRP13, OOSP2, ATP8A2, NETO1, DEFB112, HOXB6, HSPA6, PRR35, PATE1, PATE2, KIRREL3, LYZL1, CAPZA3, PATE3, EPPIN, SLPI, ANGPTL3, DEFB134, ELSPBP1, GPX6, OR51C1, PATE4, HS3ST5, MMP26, SPZ1, IL20, SMIM21, BARHL2, PALM3, RASL10B, FEZF2, MRO, TSPAN19, AKR1B1, GSTM1, HTR1A, DEFB131A, ACSL6, DEFB127, CRISP1, OR52R1, CCDC83, ATP10B, AMACR, HNF1A, KCNJ16, PAX2, SLC22A10, ANKRD30A, OR51S1, CYSLTR2, MGAM, LIPF, ANO1, ATP1A4, PAX8, RAD21L1, OR13G1, OR51F1, WFDC9, POTEB3, KCNJ5, FAM167A, HAO1, PLCZ1, SLC26A3

Column: 41598_2024_73361_MOESM5_ESM.xlsx-Sheet_1-Unnamed_3
Genes (194): IL13, CHRM3, KLF14, VSTM2A, EVA1A, GAGE12J, AARD, CIMAP1C, REEP1, SVIL, OTOF, GGTLC3, PLCB4, TRIML1, ESX1, NEFL, MUSK, CKMT2, FGF6, MAP1B, PPP1R1A, UNC13C, SERPINA6, ZNF114, SGCG, SLC6A19, FAIM2, PYDC1, ACTBL2, HIF3A, NHERF4, CNTN1, KLHL40, EPHA7, SLC5A5, SIGLEC5, SYNPR, DNAJB5, GRIN3B, LPO, SAA2, CDH3, ROPN1, GREB1L, RNF182, TMEM74B, NDNF, HTR1B, SLC24A2, SERPINA4, NLGN1, SLC28A2, SBSPON, MMP27, EPHB1, EPHA6, TMEM100, MS4A8, KRT37, MMP20, ASTL, KCNJ3, MTTP, SORBS2, MYOM2, CPNE6, ADAMTSL3, PALLD, POPDC1, TENT5B, SPANXC, GSTA2, ANKS1B, PKDCC, LRRN4, ZNF556, HABP2, RSPO4, SERPINA10, TTR, CATSPERQ, SLC15A5, SLC25A25, HOXC5, MAP3K20, ZFP36, PRDM6, ABCG8, ACACB, CFD, C7orf33, CH25H, FOXF1, CATSPER1, FOXA2, PDZK1, KCNK3, CCL2, IL6, LMOD3, PANX3, KCNG1, NBEA, TBX5, BHMT2, OR7A5, RYR2, GUCA1C, SFRP1, CRYAB, TAFA3, SCN11A, DCT, PRKAA2, COL19A1, OR8D1, NRXN1, MYH3, CNGA3, DMGDH, GNAL, MAPK15, CCDC69, ATF3, NIBAN1, PTGS1, RANBP3L, GHRH, SOBP, PRIMA1, KNG1, PLCD4, EMP1, PNMA6E, GUCA2A, CSRNP1, SH3BGR, FOLR1, FGL2, SFTPC, LEMD1, KIF12, CFAP299, FCRLB, ENTREP1, DMRT3, PM20D1, C1orf105, TPPP, SOX17, HKDC1, PPP4R4, IGFL4, LRRC15, ZPLD1, MYRFL, GABRA4, OBP2A, SORCS1, UGT2B10, MKX, NR3C2, EGR3, OR8A1, LGR5, FGF9, P2RY14, PIWIL3, KIF26B, FGA, C20orf141, KCNJ4, C19orf67, NR4A2, KRT34, SH2D5, SPANXD, UCP1, NT5DC3, MUC16, IGSF10, KCNV1, FAM135B, LMX1A, TMEM191B, SHISA3, PTX3, KLHL41, KLK5, RNF186, GYS2, TRPC3, LPP, HBEGF

Column: 41598_2024_73361_MOESM5_ESM.xlsx-Sheet_1-Unnamed_4
Genes (318): POU2AF3, TEDDM1, SOHLH2, PGC, BCAN, BRSK2, CACNA1E, DNAH12, CABYR, KLHL34, C5orf58, DAND5, TRAM1L1, FBXO43, CPA6, MT1F, SH3GL3, ADAMTS18, SLC22A12, ASIC1, THBS4, ANO2, CDH12, PRAMEF9, PLXDC1, CLEC1B, GABBR2, KRT12, RNF17, ETV4, TEX26, GIP, PLVAP, RHOXF2, MAPK8IP2, POPDC3, GPC3, NDC80, GJA10, TEX11, COL22A1, PZP, C1QTNF3, PRAMEF15, CNTNAP4, CTNNA2, ECM1, EZHIP, PTF1A, SLC30A3, CA12, DCC, BTNL8, SPATC1L, FAM3B, TRIM17, B4GALNT1, FOXS1, RBP2, PDZK1IP1, SEZ6, DRP2, GNG4, LUZP2, UBL4B, AGR2, SEPTIN14, DIO2, ISM2, PRAMEF11, GPR35, IGFALS, LRAT, MARCO, PNCK, HOXD8, PEG10, SNCG, BANF2, ZNF730, RFLNA, IGDCC4, SYT10, MS4A10, H2AC25, STRIT1, DBH, CDH17, SRRM3, COL15A1, BRDT, UPK3A, SSUH2, PAGE5, NPHS1, CHRND, NXF3, MYH4, SIX4, HHIPL2, EGF, KCNF1, MYO1A, SLCO1C1, LUZP4, TAFA4, KCNH6, HOXA13, PRAMEF4, SLC6A3, VIPR1, TGIF2LX, ANGPTL6, XAGE5, IRX6, PVALB, AFP, ERICH4, NAT2, CDH22, APOF, UGT2B11, AKAP14, MPZ, PRAMEF7, H1-7, SAPCD1, KCNJ6, TRAIP, GLDN, LHFPL4, MAP7D2, CDH8, DCAF8L1, HTR3B, INHA, SYT3, DNER, CDH9, GCNT3, CT55, OR12D2, LEF1, DYNC1I1, CSMD2, TMEM178B, PNMA3, RTL1, OLFML2B, C20orf204, GRM4, MYH13, ACP4, EVX1, SLC2A5, TMC2, INSRR, BMPER, NTM, RFX8, SLC6A15, MYO18B, AP1M2, MDGA2, GCM1, CHRNA3, REG3A, SULT1C2, DNASE1L3, AFF2, CETP, PCDHB2, RHOXF2B, SPMIP9, CPA1, CERS1, MATN3, FAM178B, CHGB, RIPPLY2, PROK2, FCN3, MDK, HS6ST2, ZNF723, PERCC1, NKD1, RPL10L, LDLRAD1, TIMD4, ROBO1, FCN2, HOXD10, PHEX, FPR2, NTF3, RGSL1, STMND1, C9orf57, RFPL1, SLC4A11, CYP17A1, TECRL, OPN4, NEB, DHRS7C, GNAZ, KIRREL2, SMKR1, TPBGL, ASPHD1, AADAT, CSMD1, PPP1R1B, LY6H, ANKRD33, OIT3, B3GALT1, SPOCK1, LOXHD1, CLEC2L, BPIFB6, KIF5A, MXD3, MISP, TSPY2, NOX4, SEZ6L2, HOXA10, DIRAS3, SP6, GAP43, HRCT1, KCNE5, HAMP, C1QL1, HOXA6, MT1HL1, SLC22A8, CNDP1, CFAP107, HIGD1B, TRIM16, HOXD3, COL24A1, TRIM50, ADAMTS13, RNF224, SLC34A3, BCO2, FATE1, ZNF735, CDH10, HOXD9, PMFBP1, TCF19, CALY, HOXD4, STRA6, KCNC1, IL33R, PPP2R2C, REEP2, DEFA3, RHBDL3, GABRA2, SHOX2, TTC39A, UNC13A, TESC, HOXA3, ALX1, RFPL4B, FGF23, PRDM7, GPR119, FUT2, NDST3, SPATA31D1, SSX3, ACAN, COLEC10, CFP, TMC5, RASGRF1, SLC6A8, PHACTR3, ST6GALNAC5, SSX5, MRAP2, XKR3, CTHRC1, ALX3, DRC10, GMCL2, GDF2, ZNF492, OR51E1, EPPK1, SULT1C3, GRPR, GABRD, MCF2L2, ARFGEF3, HAGHL, NR0B1, UCHL1, USH1G, LGALS14, ANKFN1, ERC2, MAGEB6, PRAMEF8, AIRE, CPA2, GUCY2C, SLC22A6, RHO

Column: 41598_2024_73361_MOESM5_ESM.xlsx-Sheet_1-Unnamed_5
Genes (504): APOBEC1, CLMP, EMCN, KPNA2, CPA4, SCN4B, ASPN, ZAR1, FGF8, ITIH6, PLA2G3, SUPT20HL1, STON1, SUPT20HL2, TEX55, TGM5, OR2I1, EDNRA, MT1G, TRDN, KIF11, ULBP2, CYP2C18, SYNE1, FRMD7, NAP1L2, SLC1A7, TMEM210, ADAMDEC1, PCSK9, NETO2, KRT5, OPRK1, BRIP1, ABCA10, KRT8, NLGN3, SBK1, KRT78, CNFN, BMERB1, H4C1, CILP2, PCDHGA3, CLEC18B, PLA2G2A, NTSR1, MFAP5, ZNF366, PURG, MEDAG, OLFML1, GJB4, REG4, TGFB1I1, DUSP26, TCF23, RPTN, EREG, OPCML, CACNG5, TUBB3, WSCD2, IGLON5, TNFSF11, SYT1, GNA14, FILIP1L, CHRDL2, MAL, KCTD12, TRPC4, MGP, ABCA9, NEUROG1, GAS1, PRDM8, LDB2, SERPINB2, NDST4, FGFBP1, RAD51AP1, SERPINB11, SELP, POC1A, SEL1L2, LY6K, CLCA4, KLC3, CBLN4, ANKRD62, TMPRSS11D, GPR12, GRIN1, DIO3, SYNC, S100A9, KRT222, GUCY1A2, PRSS3, IL22RA2, ECT2, HSD17B2, TUB, ALDH3B2, WT1, SCEL, CYP2B6, TTC6, PRAC2, OTOP1, ERFE, OIP5, GIMAP8, SCGB3A2, APOLD1, HTR2A, SLC7A5, NPW, MT4, TIPE3, BPIFB1, FOXL2NB, STIL, LINGO2, ECM2, BLM, LTF, ORM2, TRIM49, RNASE10, ESPL1, PGLYRP3, RHCG, DCN, MCHR1, SCGB1A1, KRT74, ABCA12, SPRR1A, CAMP, VSIG8, ENPEP, MEF2C, KRT6A, SIGLEC12, PDE7B, BDNF, CSDC2, RHOV, ZNF208, TSPAN18, EEF1AKMT4, PADI1, RAMP1, ALPK2, EDAR, GRM7, NKX2-8, TACC3, DYNAP, SERPINB3, FHL5, FOXE1, IDO2, TAAR1, ZNF835, GINS4, SMIM24, MMP3, LEFTY2, SLC9A2, TCEAL6, TK1, ABCA6, KRT33A, CRABP1, CRISP3, LAD1, CXCL12, FBXO32, CXCL13, FABP9, FAM180A, ATP1B2, PLA2G4F, EFNA3, ARHGAP11A, CCR8, MSMB, PEG3, EMILIN1, MAS1, NBPF4, RIPOR2, KNL1, UPK1A, FAM111B, PKP1, SHE, CNRIP1, PDCL2, CCDC150, KRT15, KCNA1, TNS4, CFHR4, KRT76, SLC24A3, NPY5R, PLCL1, H4C4, CBX7, SHD, NAV3, LGALS7B, SACK1D, ARL14, AKT3, ST8SIA2, ATP6V0D2, STRIP2, MEOX2, NEURL3, SYT8, RUNX1T1, GIMAP6, MUCL1, SSTR3, INSM1, EXTL1, ARHGEF25, GJB2, NLRP2, PCDHGA2, MND1, ADH7, F12, F2, ALDH1A2, CCL14, MS4A2, NGF, NMU, PCLAF, APOD, PTCHD1, MAB21L3, CBLC, KRT28, AQP6, SRPX, MYZAP, AQP1, ITGA11, DDC, SPINK7, PAX9, RAD51, RPRM, GPR87, LRRC31, IGFBP5, AUNIP, CCDC85A, SERPINB5, TACC1, GNG13, DPYSL5, C2orf72, HROB, SLITRK3, DSG3, SPTSSB, JCAD, PWWP3B, PLA2G4D, KRT71, GJB6, FOXE3, MYEOV, EDNRB, SPAG5, LTK, FAM9B, ART4, RUMY2, GSTA1, ANKRD22, TGFBR3, SBSN, REM1, TFAP2A, CA6, CALML3, KLHL4, ERVMER34-1, LBX2, H2BW1, SULT2B1, TMEM89, TNF, ZNF750, ELF5, MAB21L4, CITED2, IRS4, IVL, CRISPLD2, ANKRD40CL, GRHL3, MST1R, GALR2, FANCA, LGI4, NUP210, KRT17, RECK, OLFM4, ELOVL3, H2AC14, TAL1, KRTAP4-1, ADAMTS5, CLDN19, ZYG11A, KLRG2, GSTM5, GPRASP2, SERTM2, LAMA2, NAP1L3, TFR2, VSTM4, CCL18, SIX3, TMPRSS13, VAV3, DIPK2B, FOXI1, LARGE2, RAB26, TSPAN2, RSPO1, PASD1, IRX5, AVPR1A, CTCFL, MMP10, TLX3, SNCA, CCL21, ESCO2, NYAP2, SYTL4, NDN, CNGA2, PLK5, ABTB3, ABCC9, GAB4, TXLNB, MYH7, KCNA4, KCTD8, KIF1A, LHX2, SSPN, CKS2, TRPC1, SERINC2, LTBP4, KCNMB2, CD8B2, H2BC13, PABPC5, EZH2, CDC25A, ERVV-1, UGT1A6, CRYBG2, FOXA1, JAM2, BNC2, ANKS4B, JPH4, INMT, PPM1K, FOXB1, FGF21, DLX4, CRCT1, CCL16, ITM2A, SPINK8, GCGR, SOCS2, DSG4, ZWINT, HRH3, SGCZ, WDR62, SRMS, GALR3, SNTG2, CYBRD1, PLCXD3, GGH, PHLDA2, HMGCS2, CORO2B, MROH2A, NECTIN4, TPX2, PLIN4, BHLHA15, SPINK6, TCEAL7, LGI2, ARHGAP40, PLEKHD1, TEX15, CENPU, STXBP5L, SHISA9, KRTAP3-1, CEACAM6, SMPDL3B, ADGRV1, DPP6, TMEM200B, LMNB1, SLC35F1, SOX21, KIF4B, S100A2, MEIS3, NCCRP1, MYCT1, ISG15, OASL, COL17A1, GJB5, OVOL1, IFITM5, PODN, HSD17B13, GINS2, SERPINB13, H4C11, NEUROG2, KRT84, SLC25A48, FGF7, FAM110D, SDC1, NR0B2, CDK5R2, PTGER3, PRR11, JPT1, H2AC17, SLC35D3, RTL3, MTFP1, CENPK, CHEK1, GRB14, APOBEC3B, DISP3, ATOH8, FBP2, TIMP3, KLHL33, UPK2, KIAA1549L, INHBE, HORMAD1, DHRS2, VIP, CEACAM5, IDO1, UTS2R, UGT1A1, DLX3, NT5C1A, MGARP, LEPR, ATP6V1C2, CTSE, CLDN14, ARHGAP6, FXYD1, INA, GPX2, RIPPLY3, AURKA, SCGB3A1, ANTXR2, ONECUT3, PODXL2, TMPRSS11E, VGF, ACP7

Column: 41598_2024_73361_MOESM5_ESM.xlsx-Sheet_1-Unnamed_6
Genes (23): ARHGDIG, ATP6V1G3, NKX6-1, SHISA8, SLC13A2, ADCY8, NEFM, PON3, CRYBA4, OPRPN, KCNJ13, KCNJ15, SCGB1D4, SLC9A4, FAM163B, ADAM18, SMR3B, ANXA13, ATOH1, OR5AU1, AQP2, SEMG2, FOXN4

Column: 41598_2024_73361_MOESM5_ESM.xlsx-Sheet_1-Unnamed_7
Genes (54): LBP, SYNM, ALPG, FOXL2, PLPP4, FABP1, TPSG1, LOC102724197, LIN28A, FBN2, SERPINA1, FOXP2, DUSP1, CHRNA1, RLBP1, FLNA, MMP8, VIT, FSHR, WNT7A, MAGEA9, MS4A15, XAGE2, ASB2, NBPF6, PRR36, MYOM1, GLP2R, NFASC, HSPB8, TAC3, H2AC8, C6orf15, ORM1, NR4A1, ANGPTL5, CENPVL3, LRRTM1, AQP12A, SLC5A1, CPEB1, FXYD4, TRIM10, LGSN, CHIA, TCN1, TRIM15, KANK4, EGR1, ENPP6, FABP7, DPPA2, KCND3, H2AC4

Column: 41598_2024_73361_MOESM5_ESM.xlsx-Sheet_1-Unnamed_8
Genes (59): SMIM32, CDH18, VSIG1, MAFA, DLX5, CEACAM7, ZNF679, KCNK9, HOXD13, VAX2, SMIM31, DKK1, SIX1, SLC6A14, EPS8L3, OTOG, CCL26, LRRC52, DKK4, ODAM, HTR2C, GSC, SLC7A10, PTH2R, CCBE1, TNNC1, S100P, MT3, CBX2, SPINK4, CT45A1, SCGB1D2, AMHR2, NQO1, RNF183, LGI3, GLP1R, MCCD1, EPCIP, BAIAP2L2, ISX, GRIN2A, CXCL14, LCN2, CHGA, HMX3, CACNA1I, PSCA, SCX, LIX1, SST, EEF1A2, WIF1, MUC5B, COL9A1, AQP10, CSN2, BNIP5, TFDP3

Column: 41598_2024_73361_MOESM5_ESM.xlsx-Sheet_1-Unnamed_9
Genes (35): SP9, LCE1C, TMEM171, TMPRSS11A, FABP5, STAC2, OTP, SLCO4C1, WNT9B, PLAAT1, KRT24, KRT13, TRPM5, TRH, SLC39A2, ADTRP, EMX2, ACSM1, C8B, NKX2-3, ARC, TMEM238L, ANKRD66, TNMD, ADGRD2, KRT72, TMEM196, B3GNT6, ATP13A4, SULT2A1, SACK1A, SLC17A4, HELT, MFSD2A, SLC28A3

Column: 41598_2024_73361_MOESM5_ESM.xlsx-Sheet_1-Unnamed_10
Genes (204): PSG5, MAP1A, GREM2, RXRG, RAI2, TBR1, GPRIN1, SPRR2F, KPLCE, LCE1A, MORN5, CXCL10, RNASE7, ECRG4, CCN2, CPXM2, SPANXB1, PSG9, POPDC2, TMOD1, ACOX2, SULT1E1, PSG4, LGI1, NGB, RBPMS2, CFAP251, TMEM82, PDE1A, SMTN, KRTAP19-1, CYP1A1, RBP3, SOST, PGR, FERMT2, PDZRN3, DCHS2, SGCD, KLK10, TFF2, OLR1, ASB5, IFNL1, RGS22, IL31RA, KLK7, ELANE, VIPR2, TENM2, THBS1, TRIML2, PRKN, SPRR2B, LHX9, SLIT2, COX7A1, BEST2, TM4SF19, NOVA1, PSAPL1, FABP12, H2AC11, FILIP1, CST5, P2RX1, ZBBX, H2BC18, HEPHL1, COL10A1, CLDN9, NMRK2, IL38, DTNA, FAM107A, RCAN2, BLACAT1, TUBA3E, LMO3, PAMR1, ARX, TACR3, GBX1, ANGPTL7, MUC17, PNPLA3, SVEP1, BPIFC, ADAMTS1, SPRR2E, KIAA0408, CSTL1, KRT9, ATP1A2, CXCL11, PRSS41, DOK6, SLC7A3, PPP1R14A, OR14L1, GNAT3, PRAC1, KLK6, KCNA5, XKR4, GALNT17, MYOC, MYT1, SHISA6, HSD3B1, SERPINA12, RGS20, IL37, CNGB1, C1QTNF9, RBM24, PSD, HPSE2, GPC2, PRRG3, CLEC3A, PSG1, KREMEN2, TMEM35A, CST6, CDH19, ZG16, ROR1, LRRC3B, AKAP6, H2BC11, CGB8, KRTDAP, ADAMTS4, SDR9C7, IGFL3, PSG6, METTL24, KPRP, IFNK, ATP6V1B1, GATA5, C4orf54, LRFN5, GOLGA6L2, AFF3, ODAPH, ADCYAP1R1, ANK2, TMPRSS11F, SERPINB7, C16orf89, PSG3, MICU3, PNLIPRP3, TGM1, KRT14, PSG8, PRR5-ARHGAP8, LCT, TMEM252, TCEAL2, TRIM63, SLIT3, KLK8, ELAVL2, SPRR5, MRGPRX3, GNAO1, UGT2A3, CFAP47, IGFL2, LHB, ADCY5, ITIH5, CCDC27, SPRR4, ADAM33, CGNL1, RNF150, GADD45B, IFNL3, SLC1A6, H2AC19, XPNPEP2, DSC1, RHAG, H2BC4, LCE1F, AADACL4, GPR78, ESR1, TMEM52B, SLC30A10, NOBOX, CALHM3, ADAMTS8, FXYD6, KLHDC7B, AKAP12, STUM, FGG, PCOLCE2, GABRG1

Column: 41598_2024_73361_MOESM5_ESM.xlsx-Sheet_1-Unnamed_11
Genes (121): HS3ST4, TRIP13, STEAP1B, FER1L6, SLN, HOXC10, PTH1R, EGFL6, NTS, CEACAM20, CREG2, ZNF99, ADAMTS16, AQP8, CBY2, EPHA10, OR51E2, FDCSP, FBXW10, ALDH3A1, CCNO, FBN3, CHP2, ADRA2C, GLB1L3, SOX2, DLK1, CEL, FRRS1L, C19orf81, COCH, REG1B, UBD, TLCD3B, COMP, DRGX, TRIM54, CD5L, POU3F2, MUC13, BMP10, RUMY1, CELSR3, NPPB, GABRE, RETNLB, CWH43, WNK4, SCG2, BPIFB4, S100A12, SIX2, UGT1A10, CENPI, BSND, CXCL17, SOSTDC1, TDRD5, CASKIN1, RFX6, WNT3A, LKAAEAR1, MUC15, COXFA4L2, IL17D, BMP7, NUDT10, COL6A6, LRRC55, CPNE7, DYDC2, CCL25, CA4, ALOX15B, UGT1A8, KCNN2, SFRP4, FBXW10B, KASH5, SLC9A3, CCDC187, ZIM2, HOXA11, BFSP2, COX4I2, FABP6, GABRQ, STRC, ZNF385D, P2RX2, UNC5D, BRINP3, COL7A1, SI, MEP1A, RGS9BP, CYP2C19, KCNU1, FOXJ1, SLC30A8, LYPD1, SLITRK6, ELFN2, MYH8, SLC7A11, CLPS, RAB3B, SSTR5, GRIA2, CYP2W1, TP73, SLC6A7, HTR1D, HES2, DUOX2, RIBC2, CDCA7, TM4SF20, KRTAP5-5, APLN, HOXD1

Column: 41598_2024_73361_MOESM5_ESM.xlsx-Sheet_1-Unnamed_12
Genes (18): CDH16, NXPH2, FGL1, LHX1, ALB, CABS1, MSLN, DCAF12L1, CCDC198, GPR149, SLC45A2, PIP, PAX1, EDDM3A, SLC34A2, FGB, ITLN1, ERVH48-1

Column: 41598_2024_73361_MOESM5_ESM.xlsx-Sheet_1-Unnamed_13
Genes (9): NPFFR2, KCNH5, PNLIP, KCP, RPRML, PTGES, TUBB4A, REG3G, CYP19A1

Column: 41598_2024_73361_MOESM5_ESM.xlsx-Sheet_1-Unnamed_14
Genes (45): SLC22A11, HDGFL1, ECEL1, MAGEB16, KLK4, NAA11, TMEM145, MAPT, KLK2, GABRR3, PLEKHG4B, IGDCC3, MAGEB1, VCX3A, PPP4R3C, NKX3-2, DDX53, HOXC9, DCAF8L2, MYBPC1, OR56A3, ZNF722, GHRHR, TEX13C, PRDM9, IGF2, TUBA3C, GAGE1, ZNF729, HOXC8, MAGEB17, RDH8, MSI1, B4GALNT4, PLPPR4, ACTN2, CACNB4, NRCAM, RD3L, TMEM278, PPP1R14D, HHIP, ESM1, DCAF4L2, KLK3

Column: 41598_2024_73361_MOESM5_ESM.xlsx-Sheet_1-Unnamed_15
Genes (25): TFF3, LY6D, NR2E1, FUT3, CPN1, CLDN2, TMEM114, ABCG2, SACK1C, DEFA5, DEFA6, HBQ1, GLYATL3, CA2, GPR15LG, SPRR3, TFAP2B, KCNS1, EFNA2, SLC18A3, SNAP25, CLCA2, SLCO1A2, LIPG, ONECUT2

Column: 41598_2024_73361_MOESM5_ESM.xlsx-Sheet_1-Unnamed_16
Genes (312): MYH2, HAND2, FAM180B, C1QTNF7, VEGFD, ITGA7, KLF9, LDLRAD2, ARSF, DDR2, GREP1, TSHB, SLC10A4, PGM5, IRAG1, CXCL5, PTGIS, KRT79, HAND1, KRT75, PI16, CLEC3B, DEFB126, PRUNE2, DMD, STON1-GTF2A1L, OGN, KRTAP2-3, RXFP2, MMP1, TPM1, IRX4, AMTN, ADGRB3, BMP5, LCN10, KRT3, CACNB2, NECAB1, SORBS1, LBX1, MMP13, SERTM1, NLRP7, CALD1, C3orf70, BEST3, AOX1, F10, NXPH3, SHISAL1, MAGEA9B, RASL12, CAMK2A, CLIP3, SPRR2G, MFAP4, SPRR2A, IGSF9B, CILP, OR2B6, SRL, ERVV-2, TCF21, DMRTA2, KRT38, LIMS2, PRR9, KANK2, INSL4, BECN2, ADCYAP1, SPEG, CD300LG, HSPB6, H2BC10, AGTR1, PI3, PDZD4, RERGL, ATP12A, GNG7, GALNT15, RHBG, HSPB7, H1-3, CCDC80, PHYHIP, PLP1, SCARA5, PDE1C, HAS1, BARX1, LHX5, ONECUT1, CASP14, CHIT1, CSRP1, S100A7A, TNS1, KRT6B, S100A7, SLC2A4, CLDN6, GPIHBP1, ABCA8, SLC2A2, NEXN, NKAPL, MMRN1, H3C3, CFL2, NTRK3, DMRT1, KCNB1, KLF17, FOXI3, H2AC21, CCN1, LCN6, ACKR1, ABI3BP, MSRB3, SPRR1B, CTNNA3, PLAC9, PRLHR, MYOZ2, H2BC3, CHRDL1, CHAT, KRT83, RYR3, KLK12, MYOCD, CALML5, H3C10, CYP2C9, ADH1B, NR4A3, MYOD1, FGF19, PDLIM3, OTC, KRT77, DPT, H2BC17, CA9, S100A8, TBX10, H2BC7, PLA2G5, IL36G, CTSG, HSD17B6, OMD, CGB5, MASP1, KY, ASPA, RBFOX3, SCRG1, BCHE, DES, TAGLN, CPED1, PPP1R12B, RERG, GRIN2D, ARHGAP20, SYNPO2, ZIC1, KIAA1210, SLURP1, JAM3, HMX2, RGS2, TACR2, RAET1L, CGB3, NKX2-1, ABRA, FBXL22, JPH2, RAB23, CNN1, ZBTB16, AQP12B, RNASEH2A, AOC3, TCHHL1, KRT31, PYGM, KRT81, ZFP42, MUC2, H1-4, CAVIN2, VIL1, HMCN2, COL14A1, FAXDC2, CMTM5, EPYC, MRGPRF, SGCA, NPAS4, GFRA1, TNXB, NXPH1, NEGR1, ITPR1, MYL9, LDB3, ZEB1, ZCCHC24, MAMDC2, MAOB, ITGB1BP2, KRT33B, PTGFR, LONRF2, C11orf96, FHL1, H3C11, SYT13, B3GNT4, LMOD1, TMEM132C, AMBP, CRYGD, HLF, KRT16, KCNMB1, OSTN, PRKG1, CACNA1H, FGF3, CACNA1C, IGFL1, C8orf88, KCNMA1, RAC3, MAS1L, DIXDC1, ADRB3, LRRC2, ACTG2, FSD1, IL36B, ALPP, ACTA2, PRELP, NCAM1, GPRASP1, KRT6C, GATA6, CASQ2, MYH11, ZFPM2, RAB9B, H2BW2, ADGRD1, MMP9, H4C2, ULBP1, PRDM13, ITGA8, LRRN4CL, SALL4, RAX, H2BC8, PSORS1C2, SPRR2D, WFDC12, H3C7, PRR20G, KCNE4, METTL21C, SOX10, KLF2, DACT3, GLDC, FGF10, ANGPTL1, FOXH1, SPDYC, ADGRG4, SCN7A, FGF2, SOX14, PDZRN4, DAW1, PLN, LGALS7, LIPK, GEM, SMOC2, CMA1, DGKB, CALB1, TPM2, DSG1, H2AC12, SCN2B, MYLK, C7, OTX2, ADRA1D, PDE2A, PMP2, PID1

Column: 41598_2024_73361_MOESM5_ESM.xlsx-Sheet_1-Unnamed_17
Genes (177): NKX1-2, CCL23, PBK, GTSE1, CCNE1, ORC1, ERCC6L, NCAPH, UBE2T, SMIM45, DQX1, CDCA8, ARHGEF39, MAG, CKMT1B, CLEC4M, PLK1, MKI67, CLSPN, BUB1B, CENPM, SPC24, MCIDAS, GABRA3, OTX1, SIM2, RRM2, HOXC11, DEPDC1B, TTK, TYRP1, HOXB13, ACKR5, NUF2, KIF2C, AMBN, CKAP2L, CRISP2, CDK1, CAMKV, DLGAP5, DMBT1, FSTL4, RSPO3, CDT1, KIFC1, KIF14, DACH2, RECQL4, PITX1, CDCA2, PITX2, LIFR, MCM10, HMMR, UBE2U, SKA1, EBF2, KIF23, KIF15, E2F1, AKR1B10, CENPF, HCN2, CEP55, PKMYT1, LHX3, FOXM1, DUSP9, E2F7, PI15, C12orf56, CCNB1, CDKN3, OR1F1, UCN2, PRND, AKR1B15, DIRAS1, ISL2, PTTG1, SHCBP1, KIF4A, C1QL4, TEDC2, CARD18, ASPM, RUMY4, DTL, NCAPG, SPINK5, NWD2, FIBCD1, CDC6, CCNA2, POLQ, NEK2, SKA3, UHRF1, GAD1, HJURP, SGO1, MELK, AURKB, ASF1B, E2F8, BPIFA1, ORC6, DCAF12L2, TOP2A, MYH1, CENPA, PIF1, HAPLN1, HTR3A, SFN, CRYBA2, BIRC5, MYBPHL, TLX2, CDC20, ZNF676, CLVS2, GPR158, PAGE4, CDC25C, MESP2, EXO1, CKMT1A, SLC38A8, KLHL38, CCDC185, CENPE, E2F2, ADRA1A, SPC25, LRRC26, MTFR2, UBE2C, ZIC4, GINS1, KIF18A, CCNB2, HASPIN, PRC1, TICRR, NEIL3, XRCC2, RUMY3, LMO1, GSDMC, GP2, RTKN2, RAD54L, CDC45, CDCA3, PIMREG, EME1, ALPI, BUB1, MMP12, APELA, CDCA5, ANLN, OSR2, GNGT1, CRHBP, ZCCHC12, KCNC2, H3C12, CPLX2, SAPCD2, DIAPH3, KIF20A, SEPTIN3, TROAP, DEPDC1

Column: 41598_2024_73361_MOESM5_ESM.xlsx-Sheet_1-Unnamed_18
Genes (7): LCN15, ADAM2, SCGB2A2, LCN1, FOXG1, TMEM213, SLCO1B3

Column: 41598_2024_73361_MOESM5_ESM.xlsx-Sheet_1-Unnamed_20
Genes (17): ZNF716, TBX20, COL11A1, CT45A10, CST1, FOS, ATP4A, HAVCR1, DLX6, SAGE1, FOSB, MYCN, DGKK, PRSS2, PCSK1N, PCSK2, SLC22A31

Column: 41598_2024_73361_MOESM5_ESM.xlsx-Sheet_1-Unnamed_21
Genes (17): HRG, LMX1B, APOC3, GC, SLCO1B1, APOA2, ACTC1, A1CF, APOH, TAS2R38, APCS, FOXD1, PHGR1, AHSG, DMRT2, SFRP5, CYP4F8

Column: 41598_2024_73361_MOESM5_ESM.xlsx-Sheet_1-Unnamed_23
Genes (39): TNNT1, CACNG4, CSF3, NTMT2, CACNG1, CYP1A2, CCR3, OR8G5, GABRG2, SMC1B, CSAG3, MKRN3, FTHL17, EMX1, SMPX, CSAG2, MARCHF4, SSX1, TBX4, ABCB5, HMGCLL1, TCF24, VCX, GRP, H2BC26, GDF10, ADAMTS20, BPIFA2, REG1A, MTNR1B, STRA8, SULT4A1, PCP4, MAGEA8, GTSF1, FSTL5, OTOP3, FAM133A, TRIM71

Column: 41598_2024_73361_MOESM5_ESM.xlsx-Sheet_1-Unnamed_25
Genes (18): CLPSL2, VAX1, POU4F1, CLPSL1, ROS1, H2BC14, SIM1, EPHA8, ANKRD34B, HMX1, PDK4, POU3F3, AMH, IL36RN, HOXC12, MUC21, PDX1, UGT2B4

Column: 41598_2024_73361_MOESM5_ESM.xlsx-Sheet_1-Unnamed_26
Genes (8): DUOXA2, CDC20B, KRT20, FEZF1, PADI3, DLX2, KCNG3, DLX1

Column: 41598_2024_73361_MOESM5_ESM.xlsx-Sheet_1-Unnamed_27
Genes (74): STAB2, MIOX, GPM6A, IBSP, PNMA5, IGF2BP1, RTBDN, CTSV, H2AC13, ACTL8, PAGE1, SOX11, GBX2, ZNF728, CDKN2A, ZNF695, MAGEA10, CYP26A1, MMP11, HMGA2, MNX1, CSAG1, H2AC16, H3C8, TNNI3, PRSS56, DLL3, ZNF280A, CST4, RDM1, EN1, MT1H, MAGEA4, LIN28B, TLX1, TMPRSS15, PAGE2B, GAGE2A, SLCO6A1, H4C5, H1-5, MAGEB2, PAGE2, C14orf180, CDX2, SOHLH1, FLNC, SPARCL1, H3C2, FGF4, KIF18B, TINAG, DMBX1, TERT, MAGEA12, EN2, BPIFB2, IQGAP3, LYVE1, GAL, C5orf46, IGF2BP3, B4GALNT2, SP8, GAST, MYBL2, OLIG3, PAX6, CT83, TEX19, H2BC9, NXPH4, SPP1, GFY
